Source: Rummagene, which extracts columns of genes from supplementary tables. Genes are given as human symbols even where the study used another organism, and not in the table's order.

Genes (34): ADAMTSL4 ARMS2 ASTN2 CFDP1 DOCK4 FGF6 FHL5 GJA1 GPR149 HEY2 HPSE2 IGSF9B ITPK1 JAG1 KCNK5 LRP1 LRRIQ3 MEF2D MPPED2 NOTCH4 NRP1 PHACTR1 PLCE1 PRDM16 REST RNF213 SLC24A3 SUGCT TGFBR2 TRPM8 TSPAN2 WSCD1 YAP1 ZCCHC14
Column: HEAD-60-90-s002.xlsx-Supplementary_Table_S4-Unnamed_1
Caption: to verify that there was no overfitting and found similar effect estimates (Supporting Table **S1**)  Click here for additional data file

Paper: PMC7003871
